Paper: PMC6820308
Gene lists read by software from the paper's tables and supplementary files (Rummagene). Names were converted to human gene symbols, whatever the organism studied; row order is not kept.

Column: main.nxml--Unnamed_1
Caption: compared to controls (Fig. 4B). A list of the 40 genes is illustrated in **Table 2**  A. Target panel genes that were up-regulated in both TGF-β treated fibroblast exosomes and HF fibroblasts exosomes compared to control fibroblast exosomes. B. Target panel genes that were down-regulated in both TGF-β treated fibroblast exosomes and HF fibroblasts exosomes compared to control fibroblast exosomesPValueARNTL2ATP6V1B2COQ10BCOX8ADMDDSG2ERFHK2LAMP2MYLKNFKB1PKP2PLNPPICPRKAG2SPINT2TGFB1TMEM43VTNWDR44ACTN2ADRB1ATRNL1JUNKCNIP2LDB3MYBPC3MYH6MYL3NFKB2PABPC1LPCDHB15PHF2PLEKHA3PRPF38BRYR2TAZTNNI3TNNT2VEGFA
Genes (9): ACTC1 ACTN2 ADRB1 COL1A1 KCND2 LDB3 MYOZ2 NPPA TPM1

Column: main.nxml--Gene_ID
Genes (39): ACTN2 ADRB1 ATP6V1B2 ATRNL1 BMAL2 COQ10B COX8A DMD DSG2 ERF HK2 JUN KCNIP2 LAMP2 LDB3 MYBPC3 MYH6 MYL3 MYLK NFKB1 NFKB2 PABPC1L PCDHB15 PHF2 PKP2 PLEKHA3 PLN PPIC PRKAG2 PRPF38B RYR2 SPINT2 TGFB1 TMEM43 TNNI3 TNNT2 VEGFA VTN WDR44
